Paper: PMC6606599 (part 4 of 5)
Source: Rummagene, which extracts columns of genes from supplementary tables. Genes are given as human symbols even where the study used another organism, and not in the table's order.

Column: 41598_2019_45777_MOESM22_ESM.xlsx-DMVs-Unnamed_12
Caption: DNA methylation (DMVs) commonly associated with genes regulating early development34 (Supplementary Information, Supplementary Table **S21**)  Supplementary_Table S21
Genes (497): ABTB3 ADAMTS1 ADCYAP1 ADGRB1 ADGRL2 ADRB1 AKIRIN2 ALCAM ALX4 AMPD3 ANGPT1 ANKRD34A APOLD1 ARHGAP21 ARHGEF1 ARHGEF40 ARID2 ARID5B ARRDC3 ASCL1 ATF3 ATF4 ATN1 ATOH1 ATP2B4 BARHL1 BARHL2 BCL11A BCL11B BCL2L11 BCL9L BCOR BDNF BHLHE22 BHLHE40 BMP4 BMPR2 BOLA1 BORCS6 BSX C1orf94 C6orf62 CA10 CACNG8 CAMK2D CAV1 CBLN1 CBX3 CBX4 CCND1 CCND2 CD36 CD70 CDH11 CDK5R2 CDKN1B CDKN2C CDX2 CELF2 CEP95 CFLAR CHD3 CHRM4 CITED1 CITED2 COL12A1 COL1A1 COL1A2 COL4A2 COL5A1 COXFA4L2 CPEB2 CPT1A CRAMP1 CRMP1 CRYBA2 CSK CSMD3 CTBP2 CTDSP2 CUX1 CYP26B1 DAB2 DBX1 DDX3X DLC1 DLX1 DLX5 DMRT3 DMRTA2 DRGX DUSP6 DYRK1A E2F3 EBF2 EBF3 EFNA5 EGR3 EHBP1L1 ELAVL2 EMX1 EMX2 EN1 EN2 ENOPH1 EOMES ERG ESRRG ETV6 EVI2B EVX1 EVX2 EXT1 FAM120B FAM78A FAT1 FBXL14 FBXL15 FEV FEZF2 FGF9 FGFR1OP2 FLNC FLRT2 FMNL1 FOSL2 FOXA1 FOXA2 FOXB1 FOXB2 FOXC1 FOXC2 FOXD3 FOXD4L1 FOXE1 FOXF1 FOXG1 FOXL2NB FOXO1 FOXO3 FOXP1 FOXP2 FST FZD10 GABRA6 GAD2 GADD45B GATA3 GATA4 GATA6 GDF6 GFI1 GPBP1 GRID1 GRIK3 GRK2 GSC GSE1 GSX1 GUCY1A1 H2BC5 H3-3A HAND1 HELT HES3 HES7 HEXIM1 HIVEP1 HMX1 HMX2 HMX3 HNRNPA1 HNRNPH1 HNRNPH3 HNRNPL HOXA10 HOXB8 HOXC13 HOXD10 HOXD12 HOXD8 HPSE2 HS3ST3B1 HTR1A ICAM5 ID2 IGF1R IGSF21 IKZF1 ING1 INHBB INSM1 IRS1 IRX3 IRX4 IRX5 ISL1 ITGA4 ITPKC JADE2 JMJD1C JUNB KCNK9 KCNN1 KDM6B KIF26A KLF10 KLF12 KLF3 KLF6 KLF9 KMT2A KMT2E KNTC1 LAMC1 LARP1 LASP1 LHX1 LHX2 LHX3 LHX4 LHX9 LIMD2 LIN28A LMO4 LMX1A LMX1B LRFN5 LRP1 LRP2 LRRFIP1 LTBP4 LYL1 LZTS2 MAF MAFA MAFB MAML3 MAN1A1 MAP3K8 MAP4K4 MARCKS MAT2B MBNL1 MCL1 MECOM MEIS3 MGME1 MIDN MLLT3 MLLT6 MMP17 MRPS18B MSL2 MSX1 MUS81 MYADM MYB MYC MYCN MYNN NAB2 NECTIN2 NEGR1 NEUROD2 NEUROG2 NFIB NFIC NIPBL NKX1-1 NKX2-2 NKX2-3 NKX2-5 NKX2-8 NKX3-2 NKX6-1 NKX6-2 NOG NOL4L NPR3 NPTX1 NR1H2 NR2E1 NR2F1 NR3C1 NR3C2 NR4A3 NR5A2 NRIP1 NRN1 NRP1 NTNG2 NXPH1 OLIG2 OLIG3 ONECUT1 ONECUT3 OSR2 OTP OTX1 OTX2 PAPPA PAX1 PAX2 PAX5 PAX6 PAX7 PAX9 PBX1 PCDH1 PCDH10 PCDH11X PCDH15 PCDH17 PCDH18 PCDH7 PCDH8 PCF11 PDE10A PDE4A PDGFRA PDX1 PHF21B PHPT1 PICALM PITX2 PKM PLEKHG2 PLXDC2 PLXND1 PNRC1 POU3F2 POU3F3 POU4F1 POU4F3 PPP1R15B PPP1R18 PPP1R9B PRCC PRDM12 PRDM13 PRDM6 PROX1 PRRX1 PSMB3 PSMG4 PTEN PTF1A PTGER4 PTMA PTMS PTPRG PUSL1 QKI QPRT RAX RBMS1 RBMS3 RBPMS RCN1 RFX4 RHOH RNF220 ROBO3 RORB RSPO3 RSRC1 RUMY1 RUMY2 RUNX1 RUNX1T1 RUNX3 RUSC1 RXRA SAE1 SALL1 SALL3 SAMD4A SCAF1 SERPINH1 SETD1B SETD5 SFMBT2 SFRP1 SFRP2 SHH SHOX2 SIM1 SIM2 SIN3A SIX1 SIX3 SIX6 SKI SKIDA1 SKOR1 SKOR2 SLC17A6 SLC18A3 SLC32A1 SLC4A10 SLC6A5 SLIT2 SLITRK1 SLITRK3 SMAD7 SMARCA2 SOX1 SOX2 SOX4 SOX9 SP5 SP8 SPARC SPESP1 SPRY1 SPRY2 SRCIN1 SRGAP2B SRSF3 SSBP4 ST8SIA4 TBR1 TBX15 TBX18 TBX2 TBX20 TBX3 TBXT TCF4 TCHH TENM4 TFAP2A TFAP2B TFAP2C TFAP2D TGIF1 THOC6 TLE3 TLX3 TMC8 TMEM132B TMEM161B TMEM59L TMT1A TNFRSF1A TNS2 TOB2 TOGARAM1 TPPP TRA2B TRAF3IP2 TRERF1 TRIM8 TRIP10 TSC22D2 TSHZ1 TSPAN31 TSPEAR TTC6 TTC9C TUBB3 ULBP2 UNCX UPK2 USP24 VAX1 VAX2 VCAN VGF VGLL2 VIM VSTM2A VSTM2B WNK1 WNT1 WNT11 WNT3A YWHAZ ZBTB7A ZBTB7B ZC3HAV1 ZFAND5 ZFHX4 ZFP36L1 ZFP36L2 ZFPM2 ZIC1 ZIC2 ZIC5 ZMIZ1 ZNF217 ZNF423 ZNF462 ZNF521 ZNF536 ZSWIM6

Column: 41598_2019_45777_MOESM22_ESM.xlsx-DMVs-Unnamed_16
Caption: DNA methylation (DMVs) commonly associated with genes regulating early development34 (Supplementary Information, Supplementary Table **S21**)  Supplementary_Table S21
Genes (647): ABTB3 ACTG1 ADAMTS1 ADCYAP1 ADGRB1 ADGRL2 ADRB1 AHNAK AK4 AKIRIN2 ALCAM ALX4 AMPD3 AMZ2 ANGPT1 ANKRD13B ANXA2 ANXA2R APOLD1 ARHGAP21 ARHGEF1 ARHGEF2 ARHGEF40 ARID1B ARID2 ARID5B ARRDC3 ASCL1 ASPH ATF3 ATF4 ATN1 ATOH1 ATP2B4 ATXN1 BARHL1 BARHL2 BARX1 BAZ2B BBC3 BCL11A BCL11B BCL2L11 BCL6 BCL9L BCOR BDNF BHLHE22 BHLHE23 BHLHE40 BLID BMP4 BMPR2 BOLA1 BORCS6 BRD2 BRINP3 BSX BTG1 C19orf25 C1orf94 C6orf62 CA10 CACNG8 CAMK2D CAV1 CBLN1 CBX3 CBX4 CBX8 CCND1 CCND2 CD36 CD70 CDH11 CDK5R2 CDK6 CDKN1B CDKN2C CDX2 CEBPA CELF2 CEP95 CFLAR CHD2 CHD3 CHRM4 CITED1 CITED2 CLEC2B CLK1 CNPY1 CNTNAP5 COL12A1 COL1A1 COL1A2 COL3A1 COL4A2 COL5A1 COXFA4L2 CPEB2 CPT1A CRAMP1 CRMP1 CRYBA2 CRYBG1 CSK CSMD3 CTBP2 CTDSP1 CTDSP2 CUX1 CXXC5 CYP26B1 DAB2 DBX1 DDX3X DHRS3 DLC1 DLX1 DLX2 DLX5 DLX6 DMRT3 DMRTA2 DNM3 DRGX DUSP4 DUSP6 DYRK1A E2F3 EBF1 EBF2 EBF3 EFNA5 EGR3 EHBP1L1 ELAVL2 EMX1 EMX2 EN1 EN2 ENOPH1 EOMES EPHA4 ERG ESRRG ETV6 EVI2B EVX1 EVX2 EXT1 FAM120B FAM78A FAT1 FAT3 FBXL14 FBXL15 FBXO11 FEV FEZF1 FEZF2 FGF10 FGF9 FGFR1OP2 FLI1 FLNC FLRT2 FMNL1 FOSL2 FOXA1 FOXA2 FOXB1 FOXB2 FOXC1 FOXC2 FOXD1 FOXD3 FOXD4L1 FOXE1 FOXF1 FOXF2 FOXG1 FOXL2NB FOXO1 FOXO3 FOXP1 FOXP2 FRG2 FRMD8 FST FZD10 FZD4 FZD8 GABPB1 GABRA6 GAD1 GAD2 GADD45B GATA2 GATA3 GATA4 GATA6 GBX2 GDF6 GDNF GFI1 GPBP1 GRID1 GRIK3 GRK2 GSC GSE1 GSK3B GSX1 GSX2 GUCY1A1 H2BC13 H2BC5 H3-3A HAND1 HAND2 HAS1 HELT HES3 HES7 HEXIM1 HIVEP1 HJV HMX1 HMX2 HMX3 HNRNPA1 HNRNPD HNRNPH1 HNRNPH3 HNRNPL HNRNPU HOXA10 HOXA3 HOXA6 HOXB13 HOXB8 HOXC12 HOXC13 HOXC4 HOXC9 HOXD10 HOXD12 HOXD3 HOXD8 HPSE2 HS3ST3B1 HSD17B12 HTR1A ICAM5 ID2 IER2 IER5L IGF1R IGFBP5 IGSF21 IKZF1 ING1 INHBB INSM1 IRF2BP2 IRS1 IRX1 IRX2 IRX3 IRX4 IRX5 ISL1 ISL2 ITGA4 ITPKC JADE2 JAG1 JARID2 JMJD1C JUN JUNB KCNK9 KCNN1 KDM6B KIF26A KLF10 KLF12 KLF3 KLF6 KLF9 KMT2A KMT2E KNTC1 LAMC1 LAPTM4A LARGE1 LARP1 LASP1 LBX1 LHX2 LHX3 LHX4 LHX5 LHX8 LHX9 LIMD2 LIN28A LMO4 LMX1A LMX1B LRFN5 LRIG3 LRP1 LRP2 LRRFIP1 LTBP4 LYL1 LZTS2 MAF MAFA MAFB MAML3 MAN1A1 MAP3K8 MAP4K4 MAT2B MBNL1 MCL1 MECOM MEF2C MEIS1 MEIS2 MEIS3 MGME1 MIDN MKX MLLT3 MMP17 MNX1 MRPS18B MSL2 MSX1 MUS81 MXI1 MYADM MYB MYC MYCN MYNN NAB2 NANOS3 NCR2 NECTIN2 NEGR1 NEUROD1 NEUROD2 NEUROG2 NEUROG3 NFE2L2 NFIA NFIB NFIC NIPBL NKX1-1 NKX2-1 NKX2-2 NKX2-3 NKX2-5 NKX2-6 NKX2-8 NKX3-2 NKX6-1 NKX6-2 NOG NOL4L NOVA1 NPR3 NPTX1 NR1H2 NR2E1 NR2F1 NR2F2 NR3C1 NR3C2 NR4A3 NR5A2 NRIP1 NRN1 NRP1 NTNG2 NXPH1 OLIG2 OLIG3 ONECUT1 ONECUT2 ONECUT3 OSR2 OSTM1 OTP OTX1 OTX2 PAPPA PARP8 PAX1 PAX2 PAX5 PAX6 PAX7 PAX9 PBX1 PCDH1 PCDH10 PCDH11X PCDH15 PCDH17 PCDH18 PCDH7 PCDH8 PCF11 PDE10A PDE4A PDGFA PDGFRA PDX1 PFKFB3 PHF21B PHOX2B PHPT1 PICALM PIGG PITX2 PKM PLEKHG2 PLEKHH3 PLXDC2 PLXND1 PMP22 PNRC1 POLG POU3F2 POU3F3 POU4F1 POU4F2 POU4F3 PPP1R15B PPP1R18 PPP1R9B PRAC1 PRCC PRDM12 PRDM13 PRDM6 PROX1 PRRX1 PSMG4 PTCH1 PTEN PTF1A PTGER4 PTMA PTMS PTPRG PUSL1 QKI QPRT RAX RBMS1 RBMS3 RBPMS RCN1 RFX4 RGS20 RHCG RHOB RHOH RNF220 ROBO3 RORB RSPO3 RSRC1 RUMY1 RUMY2 RUMY4 RUNX1 RUNX1T1 RUNX2 RUNX3 RUSC1 RXRA S100A10 SAE1 SALL1 SALL3 SAMD4A SATB2 SCAF1 SCYL1 SEMA6A SERPINH1 SETD1B SETD5 SFMBT2 SFRP1 SFRP2 SHH SHOX2 SIM1 SIM2 SIN3A SIX1 SIX3 SIX6 SKI SKIDA1 SKOR1 SKOR2 SLC17A6 SLC18A3 SLC32A1 SLC4A10 SLC6A5 SLIT2 SLITRK1 SLITRK3 SMAD7 SMARCA2 SOX1 SOX11 SOX14 SOX2 SOX21 SOX4 SOX7 SOX9 SP5 SP8 SPARC SPESP1 SPRY1 SPRY2 SRSF3 SSBP4 SSPN ST3GAL1 ST8SIA4 TBR1 TBX15 TBX18 TBX2 TBX20 TBX3 TBX5 TBXT TCF4 TCF7L2 TCHH TENM3 TENM4 TFAP2A TFAP2B TFAP2C TFAP2D TGIF1 THOC6 TLE3 TLX3 TMC8 TMEM132B TMEM161B TMEM174 TMEM33 TMEM59L TMT1A TNFRSF1A TNKS TNRC18 TNS2 TOB2 TOGARAM1 TOPAZ1 TPPP TRA2B TRAF3IP2 TRERF1 TRIM27 TRIM7 TRIM8 TRIP10 TSC22D2 TSHZ1 TSHZ3 TSPAN31 TSPEAR TSPOAP1 TTC6 TTC9C TUBB3 TWIST1 UBE2D3 UBE2H UBTF ULBP2 UNCX UPK2 USP24 VAX1 VAX2 VCAN VEGFA VGF VGLL2 VIM VSTM2A VSTM2B WNK1 WNT1 WNT11 WNT3A WNT5A WNT7B WT1 XRN2 YTHDF1 YWHAZ ZBTB7A ZBTB7B ZC3HAV1 ZEB2 ZFAND5 ZFHX4 ZFP36L1 ZFP36L2 ZFPM2 ZIC1 ZIC2 ZIC4 ZIC5 ZMIZ1 ZNF217 ZNF423 ZNF462 ZNF503 ZNF521 ZNF536 ZSWIM6

Column: 41598_2019_45777_MOESM22_ESM.xlsx-DMVs-Unnamed_17
Caption: DNA methylation (DMVs) commonly associated with genes regulating early development34 (Supplementary Information, Supplementary Table **S21**)  Supplementary_Table S21
Genes (653): ABTB3 ACTG1 ADAMTS1 ADCYAP1 ADGRB1 ADGRL2 ADRB1 AHNAK AK4 AKIRIN2 ALCAM ALX4 AMPD3 AMZ2 ANGPT1 ANKRD13B ANKRD34A ANXA2 ANXA2R APOLD1 ARHGAP21 ARHGEF1 ARHGEF2 ARHGEF40 ARID1B ARID2 ARID5B ARRDC3 ASCL1 ASPH ATF3 ATF4 ATN1 ATOH1 ATP2B4 ATXN1 BARHL1 BARHL2 BARX1 BAZ2B BBC3 BCL11A BCL11B BCL2L11 BCL6 BCL9L BCOR BDNF BHLHE22 BHLHE23 BHLHE40 BLID BMP4 BMPR2 BOLA1 BORCS6 BRD2 BRINP3 BSX BTG1 C19orf25 C1orf94 C6orf62 CA10 CACNG8 CAMK2D CAV1 CBLN1 CBX3 CBX4 CBX8 CCND1 CCND2 CD36 CD70 CDH11 CDK5R2 CDK6 CDKN1B CDKN2C CDX2 CEBPA CELF2 CEP95 CFLAR CHD2 CHD3 CHRM4 CITED1 CITED2 CLEC2B CLK1 CNPY1 CNTNAP5 COL12A1 COL1A1 COL1A2 COL3A1 COL4A2 COL5A1 COXFA4L2 CPEB2 CPT1A CRAMP1 CRMP1 CRYBA2 CSK CSMD3 CTBP2 CTDSP1 CTDSP2 CUX1 CXXC5 CYP26B1 DAB2 DBX1 DDX3X DHRS3 DLC1 DLX1 DLX2 DLX5 DLX6 DMRT3 DMRTA2 DNM3 DRGX DUSP4 DUSP6 DYRK1A E2F3 EBF1 EBF2 EBF3 EFNA5 EGR3 EHBP1L1 ELAVL2 EMX1 EMX2 EN1 EN2 ENOPH1 EOMES EPHA4 ERG ESRRG ETV6 EVI2B EVX1 EVX2 EXT1 FAM120B FAM78A FAT1 FAT3 FBXL14 FBXL15 FBXO11 FEV FEZF1 FEZF2 FGF10 FGF9 FGFR1OP2 FLI1 FLNC FLRT2 FMNL1 FOSL2 FOXA1 FOXA2 FOXB1 FOXB2 FOXC1 FOXC2 FOXD1 FOXD3 FOXD4L1 FOXE1 FOXF1 FOXF2 FOXG1 FOXL2NB FOXO1 FOXO3 FOXP1 FOXP2 FRG2 FRMD8 FST FZD10 FZD4 FZD8 GABPB1 GABRA6 GAD1 GAD2 GADD45B GATA2 GATA3 GATA4 GATA6 GBX2 GDF6 GDNF GFI1 GPBP1 GRID1 GRIK3 GRK2 GSC GSE1 GSK3B GSX1 GSX2 GUCY1A1 H2BC13 H2BC5 H3-3A HAND1 HAND2 HAS1 HELT HES3 HES7 HEXIM1 HIVEP1 HJV HMX1 HMX2 HMX3 HNF1B HNRNPA1 HNRNPD HNRNPH1 HNRNPH3 HNRNPL HNRNPU HOXA10 HOXA3 HOXA6 HOXB13 HOXB8 HOXC12 HOXC13 HOXC4 HOXC9 HOXD10 HOXD12 HOXD3 HOXD8 HPSE2 HS3ST3B1 HSD17B12 HTR1A ICAM5 ID2 IER2 IER5L IGF1R IGFBP5 IGSF21 IKZF1 ING1 INHBB INSM1 IRF2BP2 IRS1 IRX1 IRX2 IRX3 IRX4 IRX5 ISL1 ISL2 ITGA4 ITPKC JADE2 JAG1 JARID2 JMJD1C JUN JUNB KCNK9 KCNN1 KDM6B KIF26A KLF10 KLF12 KLF3 KLF6 KLF9 KMT2A KMT2E KNTC1 LAMC1 LAPTM4A LARGE1 LARP1 LASP1 LBX1 LHX1 LHX2 LHX3 LHX4 LHX5 LHX8 LHX9 LIMD2 LIN28A LMO4 LMX1A LMX1B LRFN5 LRIG3 LRP1 LRP2 LRRFIP1 LTBP4 LYL1 LZTS2 MAF MAFA MAFB MAML3 MAN1A1 MAP3K8 MAP4K4 MARCKS MAT2B MBNL1 MCL1 MECOM MEF2C MEIS1 MEIS2 MEIS3 MGME1 MIDN MKX MLLT3 MLLT6 MMP17 MNX1 MRPS18B MSL2 MSX1 MUS81 MXI1 MYADM MYB MYC MYCN MYNN NAB2 NANOS3 NCR2 NECTIN2 NEGR1 NEUROD1 NEUROD2 NEUROG2 NEUROG3 NFE2L2 NFIA NFIB NFIC NIPBL NKX1-1 NKX2-1 NKX2-2 NKX2-3 NKX2-5 NKX2-6 NKX2-8 NKX3-2 NKX6-1 NKX6-2 NOG NOL4L NOVA1 NPR3 NPTX1 NR1H2 NR2E1 NR2F1 NR2F2 NR3C1 NR3C2 NR4A3 NR5A2 NRIP1 NRN1 NRP1 NTNG2 NXPH1 OLIG2 OLIG3 ONECUT1 ONECUT2 ONECUT3 OSR2 OSTM1 OTP OTX1 OTX2 PAPPA PARP8 PAX1 PAX2 PAX5 PAX6 PAX7 PAX9 PBX1 PCDH1 PCDH10 PCDH11X PCDH15 PCDH17 PCDH18 PCDH7 PCDH8 PCF11 PDE10A PDE4A PDGFA PDGFRA PDX1 PFKFB3 PHF21B PHOX2B PHPT1 PICALM PIGG PITX2 PKM PLEKHG2 PLEKHH3 PLXDC2 PLXND1 PMP22 PNRC1 POLG POU3F2 POU3F3 POU4F1 POU4F2 POU4F3 PPP1R15B PPP1R18 PPP1R9B PRAC1 PRCC PRDM12 PRDM13 PRDM6 PROX1 PRRX1 PSMB3 PSMG4 PTCH1 PTEN PTF1A PTGER4 PTMA PTMS PTPRG PUSL1 QKI QPRT RAX RBMS1 RBMS3 RBPMS RCN1 RFX4 RGS20 RHCG RHOB RHOH RNF220 ROBO3 RORB RSPO3 RSRC1 RUMY1 RUMY2 RUMY4 RUNX1 RUNX1T1 RUNX2 RUNX3 RUSC1 RXRA S100A10 SAE1 SALL1 SALL3 SAMD4A SATB2 SCAF1 SCYL1 SEMA6A SERPINH1 SETD1B SETD5 SFMBT2 SFRP1 SFRP2 SHH SHOX2 SIM1 SIM2 SIN3A SIX1 SIX3 SIX6 SKI SKIDA1 SKOR1 SKOR2 SLC17A6 SLC18A3 SLC32A1 SLC4A10 SLC6A5 SLIT2 SLITRK1 SLITRK3 SMAD7 SMARCA2 SOX1 SOX11 SOX14 SOX2 SOX21 SOX4 SOX7 SOX9 SP5 SP8 SPARC SPESP1 SPRY1 SPRY2 SRCIN1 SRSF3 SSBP4 SSPN ST3GAL1 ST8SIA4 TBR1 TBX15 TBX18 TBX2 TBX20 TBX3 TBX5 TBXT TCF4 TCF7L2 TCHH TENM3 TENM4 TFAP2A TFAP2B TFAP2C TFAP2D TGIF1 THOC6 TLE3 TLX3 TMC8 TMEM132B TMEM161B TMEM174 TMEM33 TMEM59L TMT1A TNFRSF1A TNKS TNRC18 TNS2 TOB2 TOGARAM1 TOPAZ1 TPPP TRA2B TRAF3IP2 TRERF1 TRIM27 TRIM7 TRIM8 TRIP10 TSC22D2 TSHZ1 TSHZ3 TSPAN31 TSPEAR TSPOAP1 TTC6 TTC9C TUBB3 TWIST1 UBE2D3 UBE2H UBTF ULBP2 UNCX UPK2 USP24 VAX1 VAX2 VCAN VEGFA VGF VGLL2 VIM VSTM2A VSTM2B WNK1 WNT1 WNT11 WNT3A WNT5A WNT7B WT1 XRN2 YTHDF1 YWHAZ ZBTB7A ZBTB7B ZC3HAV1 ZEB2 ZFAND5 ZFHX4 ZFP36L1 ZFP36L2 ZFPM2 ZIC1 ZIC2 ZIC4 ZIC5 ZMIZ1 ZNF217 ZNF423 ZNF462 ZNF503 ZNF521 ZNF536 ZSWIM6

Column: 41598_2019_45777_MOESM6_ESM.xlsx-VAT_minus_VA_pA-Table_S5_VATvsVA_Differentially-expressed_genes_PolyA_RNA-seq
Caption: Supplementary_Table S5
Genes (1401): A2M A4GALT AADAC ABCA10 ABCA6 ABCA9 ABCB1 ABCB5 ABCB9 ABCC1 ABCC4 ABCC5 ABCG1 ABI2 ABI3 ABI3BP ABLIM1 ABLIM3 ACE ACKR1 ACP3 ACP5 ACSS1 ACTA2 ACVRL1 ADA2 ADAM10 ADAM19 ADAM23 ADAM33 ADAMTS10 ADAMTS16 ADAMTSL1 ADAMTSL3 ADAP2 ADCY1 ADCY4 ADCY7 ADCYAP1R1 ADD2 ADGRD1 ADGRE2 ADGRF5 ADGRG6 ADGRL3 ADGRL4 AEBP1 AFAP1L2 AGPAT4 AGTR1 AHNAK2 AIF1 AIF1L AJAP1 AKAP13 AKT3 ALDH1A2 ALDH1A3 ALDH1L2 ALDH3B1 ALOX15 ALOX5 ALS2CL AMPH ANKRD29 ANKRD36 ANKRD36B ANKRD36C ANKRD6 ANKS1B ANO1 ANO2 ANPEP ANTXR1 ANXA3 ANXA4 AOAH AOX1 AP1G2 AP1S2 APLNR APOBEC3G APOD APOL1 APOL3 APP AQP1 ARAP2 ARAP3 ARGLU1 ARHGAP15 ARHGAP17 ARHGAP18 ARHGAP22 ARHGAP25 ARHGAP27 ARHGAP29 ARHGAP30 ARHGAP4 ARHGAP44 ARHGAP45 ARHGAP6 ARHGAP9 ARHGDIB ARHGEF10 ARHGEF15 ARHGEF25 ARL15 ARMC9 ARMH4 ARPC1B ARPC5 ARRB2 ARRDC2 ARSJ ART4 ASAP1 ASPN ASTN1 ATF3 ATG16L2 ATL1 ATOH8 ATP10D ATP11A ATP1B1 ATP2B1 ATP8A1 ATP8B2 AXL B3GALNT1 B3GNT7 BACE2 BAIAP2L1 BCAM BCAT1 BDKRB2 BICC1 BICD1 BIN2 BLNK BMF BMP2K BMP4 BMX BOC BRWD3 BST2 BTG2 BTK BTN2A2 BTN3A1 BTN3A2 BTN3A3 BTNL9 C14orf132 C1QA C1QB C1QC C1QTNF3 C1R C1RL C1S C1orf21 C2 C2CD5 C3 C3AR1 C6orf132 C7 CACNA1A CACNA1C CACNA2D3 CACNB1 CADM3 CADPS2 CALD1 CALHM2 CAMK1D CAMK2N1 CAMK4 CAMKK1 CAPN6 CARD10 CARD8 CARMIL1 CARNS1 CASP10 CATSPERB CCBE1 CCDC102B CCDC136 CCDC141 CCDC68 CCDC8 CCDC80 CCDC88A CCDC88B CCL21 CCM2L CCN1 CCN5 CCND2 CCNL1 CCR1 CCR2 CCR5 CCSER1 CD109 CD14 CD163 CD163L1 CD180 CD2 CD200R1 CD209 CD22 CD226 CD244 CD28 CD300A CD33 CD34 CD37 CD4 CD44 CD47 CD48 CD52 CD53 CD59 CD74 CD84 CD86 CD93 CDC25B CDC42EP3 CDH11 CDH13 CDH19 CDH5 CDKN1A CDON CDS1 CEACAM1 CENPF CEP135 CFAP251 CFH CFI CGNL1 CHN1 CHST11 CHST15 CIITA CILP CLCN5 CLDN1 CLDN11 CLEC10A CLEC11A CLEC12A CLEC14A CLEC2B CLEC3B CLIC2 CLIC5 CLSTN1 CLSTN3 CMKLR1 CMYA5 CNOT6L CNR1 CNTLN CNTN1 CNTN4 CNTNAP3B COL14A1 COL16A1 COL18A1 COL1A1 COL1A2 COL21A1 COL4A5 COL6A1 COL6A2 COL6A3 COL6A6 COL8A1 COLEC12 COLGALT2 CORO1A CORO2A CP CPA3 CPNE8 CPT1A CPVL CPXM1 CPXM2 CR1 CRACR2A CRB2 CREB5 CRIP2 CRISPLD2 CSF1R CSF2RB CSGALNACT1 CSRNP1 CTNND1 CTSC CTSG CTSH CTSK CTSO CTSS CTTNBP2NL CXCL12 CXCL14 CXCL2 CXCL3 CXCL8 CYBB CYFIP2 CYP1B1 CYP27A1 CYP2R1 CYP4X1 CYTH1 CYTH4 CYYR1 DAB2 DACT1 DAPK1 DCDC1 DCHS1 DCLK1 DCN DDX60 DDX60L DEF6 DENND2A DENND2B DENND3 DEPTOR DGKA DGKE DGKH DIAPH1 DIAPH3 DIPK2B DISC1 DISP1 DLG4 DLGAP1 DMKN DNAJB1 DNM1 DNM3 DOC2B DOCK10 DOCK2 DOCK4 DOCK5 DOCK9 DOK3 DOK4 DPEP2 DPP4 DPP6 DPT DPY19L2 DPYSL2 DPYSL3 DRAM1 DSC2 DSP DTHD1 DTX3 DTX3L DUSP1 DYRK2 DYSF DZIP1 EBF4 ECM1 ECRG4 ECSCR EDA2R EEIG2 EFCC1 EFHC1 EFHD1 EFNB2 EGFL6 EGFL7 EGR1 EGR2 EGR3 EHBP1L1 EHD3 ELF4 ELK3 ELMO1 ELOVL7 EMCN EMILIN2 EMP3 ENDOD1 ENG ENPEP ENTPD1 EPCIP EPHA4 EPHB4 EPS8L2 EPSTI1 ERAP2 ERBB3 ERG ESAM ETS1 ETV5 ETV6 EVI2A EVI2B EVPL EXOC3L1 EZR F13A1 F5 F8 FAM111A FAM124B FAM171B FAM20A FAM3C FAM78A FAP FAR2 FARP1 FAS FAT4 FBLN1 FBLN5 FBXL7 FBXO41 FCER1A FCER1G FCGR2A FCGR2B FCGR3A FCGRT FCHSD1 FEZ1 FGD2 FGD3 FGD5 FGF1 FGL2 FHL2 FHL5 FILIP1 FILIP1L FKBP10 FLI1 FLNB FLNC FLRT2 FLT1 FLT4 FMN1 FMN2 FMNL1 FMNL3 FMO1 FN1 FNBP1 FOLR2 FOS FOSB FPR3 FRAS1 FRMD4B FRMD6 FSCN1 FUS FXYD5 FYB1 FYN FZD6 GABBR1 GABRB2 GADD45B GALNT10 GALNT15 GALNT16 GARIN4 GARNL3 GAS6 GAS7 GBP3 GBP4 GBP5 GCNT1 GDPD3 GFPT2 GFRA1 GFRA2 GGT5 GGTA1 GIMAP1 GIMAP2 GIMAP4 GIMAP5 GIMAP6 GIMAP7 GIMAP8 GIPC2 GLI2 GLI3 GLIPR1 GLIS3 GLS GLT8D2 GMFG GMIP GNA15 GNB4 GOLM1 GPNMB GPR137B GPR63 GPR65 GPSM1 GPSM2 GRAMD1B GRAMD2B GRIA1 GRIP2 GRK5 GSDMA GSDME GSTM5 GUCY1A1 GUCY1A2 GUCY1B1 HACD4 HAND2 HBA1 HBA2 HBB HCAR2 HCK HCLS1 HDAC7 HDGFL3 HECW2 HEG1 HEPH HERC6 HES4 HGF HHEX HHIPL1 HIC1 HID1 HIF3A HILPDA HK3 HLA-A HLA-B HLA-C HLA-DMB HLA-DPA1 HLA-DPB1 HLA-DQA1 HLA-DRA HLA-DRB1 HLA-DRB5 HLA-F HMCN1 HMGCLL1 HP HPGD HPGDS HPSE HRH1 HSD17B6 HSPA12B HSPA1A HSPA1B HSPH1 HYAL2 ID1 IER2 IER5L IFI16 IFI27 IFI44 IFI44L IFIH1 IFITM1 IFITM3 IFNAR2 IGDCC4 IGF1R IGF2 IGFBP3 IGFBP4 IGFBP5 IGFBP6 IGFBP7 IGSF10 IGSF3 IGSF6 IGSF9B IKBKB IKZF1 IKZF3 IL10RA IL12RB2 IL16 IL17RD IL18 IL1B IL2RA IL2RG IL33 IL4R IL6 IL7R ILDR2 INPP4B INPP5D INTS6L IQGAP2 IRAG1 IRAG2 IRF5 IRF9 ISLR ITGA11 ITGA3 ITGA4 ITGA5 ITGA6 ITGAL ITGAM ITGB2 ITGB4 ITGB8 ITK ITLN2 ITM2A ITPR3 JAM2 JAML JCAD JCHAIN JUN JUNB JUP KBTBD12 KCNAB1 KCNAB2 KCNC4 KCNJ2 KCNJ5 KCNK1 KCNMA1 KCNMB4 KCNN3 KCTD12 KCTD15 KCTD16 KCTD19 KDR KIAA1217 KIAA1671 KIAA1755 KIF21B KIT KITLG KLF10 KLF12 KLF16 KLF7 KLHL13 KLHL4 KLHL6 KMT2E KRT19 KYNU LAMA2 LAMA3 LAMA5 LAPTM5 LBH LCP1 LCP2 LDB2 LGALS9 LGI2 LGMN LHX6 LIFR LILRB1 LILRB2 LILRB4 LILRB5 LIMD1 LIMS2 LMOD1 LPAR1 LPCAT2 LPCAT4 LRATD2 LRCH1 LRCH2 LRFN5 LRP2 LRP4 LRRC1 LRRC2 LRRC25 LRRC32 LRRC49 LRRFIP1 LRRK1 LRRK2 LRRN2 LSAMP LSP1 LTBP1 LTBP4 LTF LUM LXN LY6E LY96 LYST LYVE1 LYZ MAF MALL MAMDC2 MAN1C1 MAP1A MAP2 MAP3K1 MAP3K12 MAPRE2 MARCHF1 MARCO MARVELD1 MASP1 MBOAT2 MBP MCF2L MCTP1 MCTP2 MCUB MECOM MEDAG MEF2C MEGF6 MELTF MEOX2 MERTK METTL27 MFAP4 MFAP5 MFNG MFSD6 MGAT4A MGP MICAL1 MICAL2 MILR1 MKI67 MLPH MMP16 MMP2 MMRN1 MMRN2 MNDA MPEG1 MPZL2 MRC2 MRTFB MS4A1 MS4A14 MS4A4A MS4A4E MS4A6A MS4A7 MSR1 MT1X MTHFD2 MTMR8 MTSS1 MUC16 MX1 MX2 MXRA5 MYCT1 MYD88 MYH11 MYO15B MYO18A MYO1B MYO1D MYO1E MYO1F MYO1G MYO5A MYO5C MYOC MYOF MYRF N4BP2L1 NAIP NALF1 NAMPT NAV1 NBEA NBPF1 NCAM1 NCF1 NCF2 NCF4 NCKAP1L NCKAP5 NDNF NEBL NEDD4 NEGR1 NELL2 NEURL1B NFAM1 NFASC NFATC2 NFATC4 NFKBIZ NHSL1 NHSL2 NIBAN1 NID2 NIPAL3 NLRC3 NLRC4 NLRC5 NLRP1 NOS3 NOSTRIN NOTCH3 NOTCH4 NOVA2 NPDC1 NPL NR2F2 NR4A1 NR4A2 NRARP NRCAM NRIP2 NRN1 NRROS NRXN1 NSG1 NT5E NTN4 NTNG1 NUP210 NXN NXPE3 NYNRIN OAS2 OBSCN OLFM1 OLFML1 OLFML2A OLFML2B OLFML3 OMD ORAI2 OSBP2 OSBPL10 OSBPL3 OSMR OSR1 OTULINL P2RX7 P2RY1 P2RY13 P2RY14 P4HA2 PAG1 PAK3 PALLD PAMR1 PAPPA PAQR8 PARP14 PARP8 PARP9 PARVG PAWR PCDH1 PCDH12 PCDHB9 PCDHGA12 PCDHGA5 PCDHGC3 PCK1 PCNX2 PCOLCE PDCD1LG2 PDE10A PDE1A PDE1C PDE2A PDE4D PDE5A PDE7B PDGFB PDGFD PDGFRA PDGFRB PDGFRL PDIA5 PDLIM1 PDLIM7 PDZRN4 PEAR1 PFKP PGM5 PI16 PIEZO2 PIK3AP1 PIK3CD PIK3CG PIK3R3 PIK3R5 PIP4K2A PITPNC1 PITPNM3 PKD2 PKHD1L1 PKP4 PLA2G2A PLAAT4 PLAT PLAU PLB1 PLCB1 PLCB2 PLCB4 PLCG2 PLCXD3 PLEC PLEK PLEKHA2 PLEKHA4 PLEKHA6 PLEKHG1 PLEKHH2 PLEKHO1 PLLP PLP1 PLTP PLVAP PLXDC1 PLXDC2 PLXNA1 PLXNA2 PLXNC1 PML PMP2 PNMA2 PODN PODXL POSTN POU2F2 PPFIBP1 PPL PPP1R13L PPP1R15A PPP1R16B PREX1 PRG4 PRKCB PRKG1 PRKX PROCR PROS1 PROX1 PRRX1 PRSS12 PRSS23 PSD4 PSTPIP1 PTAFR PTGDR PTGFR PTGFRN PTGIS PTGS1 PTGS2 PTK7 PTN PTPN18 PTPN22 PTPN6 PTPN7 PTPRB PTPRC PTPRD PTPRE PTPRJ PTPRO PTPRZ1 PXN PYCARD RAB27B RAB31 RAB3C RAB3IL1 RABGAP1L RAC2 RAI14 RALGPS2 RAMP3 RAP2B RAPGEF3 RAPGEF5 RAPH1 RARRES1 RASA4 RASAL2 RASD1 RASGRP1 RASGRP2 RASGRP3 RASL12 RASSF2 RASSF9 RBP7 RBPJ RCAN2 RCN3 RCSD1 REC8 RECK RELN REM1 RENBP RERGL RESF1 RET RFX7 RGL1 RGS1 RGS10 RGS18 RGS5 RHOB RHOJ RHPN2 RIMBP2 RIN2 RIN3 RIPK3 RIPOR2 RIPOR3 RNASE1 RNASE6 RNASET2 RNF152 ROBO4 ROR1 ROR2 RPP25 RPS16 RPS6KA1 RPS6KA2 RPS6KA3 RSAD2 RSRP1 RTP4 RUNX1T1 RUNX2 RYR1 RYR2 RYR3 S100A4 S100A9 S1PR1 SALL2 SAMD12 SAMD3 SAMD5 SAMD9 SAMD9L SAMHD1 SARM1 SASH1 SASH3 SCARA3 SCARA5 SCD5 SCEL SCIMP SCN1B SCN3A SCN3B SCN4B SCN7A SCN9A SDR42E1 SEC24D SEL1L3 SELE SELL SELP SELPLG SEMA3D SEMA4D SEMA5A SEMA6A SEPTIN5 SEPTIN6 SERPINE2 SETBP1 SFMBT2 SFT2D2 SGIP1 SGMS2 SGO2 SH2B3 SH3PXD2B SH3TC2 SHANK3 SHE SHROOM3 SHROOM4 SIGLEC1 SIGLEC9 SIPA1 SIPA1L2 SIRPA SIRPB2 SLA SLAMF7 SLC13A3 SLC14A1 SLC15A2 SLC15A3 SLC16A5 SLC18B1 SLC1A2 SLC25A25 SLC28A3 SLC2A9 SLC35F2 SLC37A2 SLC38A1 SLC38A11 SLC40A1 SLC43A3 SLC44A1 SLC7A1 SLC7A2 SLC7A7 SLC8A1 SLC9A9 SLCO2A1 SLCO2B1 SLCO3A1 SLFN11 SLFN12 SLFN12L SLFN13 SLITRK2 SLPI SMAD9 SMOC2 SMPD3 SMTN SMTNL2 SNAI2 SNCA SNCAIP SOCS3 SORBS2 SORBS3 SP110 SPARCL1 SPATA13 SPATA6 SPI1 SPNS2 SPOCK1 SPOCK2 SPP1 SPRED1 SPTLC2 SQLE SRGAP2B SRGAP2C SSBP2 SSC5D ST14 ST3GAL5 ST6GAL1 ST6GALNAC3 ST8SIA1 STAB1 STAB2 STARD5 STARD9 STC1 STEAP4 STING1 STK10 STK32B STK33 STMN1 STMN3 STON2 STUM STX3 STXBP6 SULF1 SULF2 SVEP1 SWAP70 SYK SYNE1 SYNE2 SYNGAP1 SYNJ2 SYNPO2 SYT11 SYT15 SYT7 SYTL2 TACR1 TAGLN2 TAL1 TAPBP TAS2R4 TBC1D30 TBX2 TBXAS1 TC2N TCAF2 TCF4 TCIRG1 TDRD10 TEK TENT5A TES TFCP2L1 TFEC TFPI TGFB1 TGFB2 TGFBI TGM1 THBS2 THEMIS THSD1 THY1 TIAM1 TIE1 TIMD4 TIMP1 TINAGL1 TLCD5 TLL1 TLR1 TLR7 TLR8 TM4SF1 TMC5 TMC7 TMC8 TMCC3 TMED3 TMEM123 TMEM154 TMEM176A TMEM176B TMEM204 TMEM255B TMEM273 TMEM44 TMEM98 TMOD2 TMOD3 TMPO TMSB10 TMSB15B TNFAIP2 TNFRSF11A TNFRSF14 TNFRSF19 TNFRSF1B TNFRSF8 TNFSF13B TNFSF14 TNIK TNK1 TNXB TOP2A TOP6BL TPBG TPD52L1 TPM1 TPM4 TPO TPPP3 TPSAB1 TPST1 TRAF3IP3 TRAF5 TRAM2 TRANK1 TRERF1 TRIB1 TRIB2 TRIM14 TRIM22 TRIM25 TRIM38 TRIM47 TRPC1 TRPM3 TRPM6 TRPV2 TSPAN11 TSPAN18 TSPAN5 TSPAN7 TTC39B TTC9 TTLL3 TTN TUSC3 TYROBP UACA UBE2L6 USP54 UST VASH2 VAV1 VAV2 VCAM1 VCAN VGLL3 VNN1 VNN2 VSIG4 VSIR VWF WAS WDFY4 WIPF1 WNK3 WNT5A WNT9A WT1 XAF1 ZBTB8B ZDHHC14 ZDHHC15 ZFP36 ZFPM1 ZFPM2 ZNF273 ZNF33B ZNF366 ZNF37A ZNF385D ZNF462 ZNF469 ZNF483 ZNF496 ZNF521 ZNF583 ZNF710 ZNF736 ZNF792 ZNF793 ZNF814 ZNF84 ZNF883 ZYX
